Paper: PMC7149966
Source: Rummagene, which extracts columns of genes from supplementary tables. Genes are given as human symbols even where the study used another organism, and not in the table's order.

Column: main.nxml--Acronym
Caption: specific bacteriostatic support, and assist in the reduction of oxidative damage (Fig. 1 , **Table I**)  List of Common Acute Phase Proteins and Their Commonly Used Acronyms and ActivitiesAATACTAGPALBA2MCPCRPFIBHPMAPSAASAPTN
Genes (9): ALB, CP, CRP, SERPINA1, FBL, HP, A2M, ATP5MK, SGSM3
